Paper: PMC12040954
Gene lists read by software from the paper's tables and supplementary files (Rummagene). Names were converted to human gene symbols, whatever the organism studied; row order is not kept.

Column: fimmu-16-1502607.nxml-Table_1-Gene_Name
Genes (14): BBS9, CCT6B, CXCL8, DPEP2, FAM131C, HHLA2, IL5, KCNQ5, LTB, PRR5-ARHGAP8, SPAG6, TSPOAP1, TXNRD3, ZNF182
